Paper: PMC7979728
Gene lists read by software from the paper's tables and supplementary files (Rummagene). Names were converted to human gene symbols, whatever the organism studied; row order is not kept.

Column: 41467_2021_21549_MOESM5_ESM.xlsx-Sheet1-Gene_Name
Caption: The clinical data (as of January 5th, **2**)  Supplementary Data 2
Genes (37): KCNG1 MARCKS CCN1 TXNRD1 G6PD HEBP2 SLC3A2 UGCG FTL ASNS CDC42EP1 NUPR1 DKK1 PYCR1 TNFRSF12A TPM1 EFEMP1 TUBB2A ACTB RAB32 MTHFD2 TPM4 SLC7A5 AKR1B1 FTH1 PHGDH MGST1 FLNA ANXA2 PSAT1 HMOX1 MT1X MYL12A TRIB3 SLC1A5 THBS1 PCLO

Column: 41467_2021_21549_MOESM4_ESM.xlsx-51_cell-cycle_genes-51_cell-cycle_genes_used_to_calculate_the_probability_of_being_proliferative_for_each_cell
Caption: Fig. 3a. We identified escapees by computing the proliferation probability based on expression of 5**1**  Supplementary Data 1
Genes (51): MYBL2 NUF2 CCNF GMNN ARHGEF39 NUSAP1 CENPA KIF11 BIRC5 MKI67 BUB1B CDC6 CENPE AURKB GTSE1 CCNE2 KIF23 TPX2 E2F1 BUB1 HMMR PRC1 MCM4 MCM2 CDC20 KIF4A CCNA2 CDC25A UBE2C CCNB1 CCNE1 RRM2 BRCA1 KIF20B MCM5 CDK1 RFC3 RFC4 SACK1D TACC3 PLK1 CCNB2 HJURP MAD2L1 TOP2A MCM6 ATAD2 CDC45 CDKN3 CDK2 ESCO2

Column: 41467_2021_21549_MOESM4_ESM.xlsx-40_upregulated_genes-gene_name
Caption: Fig. 3a. We identified escapees by computing the proliferation probability based on expression of 5**1**  Supplementary Data 1
Genes (38): SLC3A2 MGST1 MYL12A ANXA2 ASNS TNFRSF12A AKR1B1 ACTB MTHFD2 FTL MARCKS TUBB2A HMOX1 PYCR1 PHGDH G6PD TPM4 TRIB3 CCN1 PSAT1 CDC42EP1 RAB32 FTH1 NUPR1 SLC7A5 TPM1 PCLO KCNG1 EFEMP1 TXNRD1 SLC1A5 DKK1 FLNA THBS1 HEBP2 TMSB4X MT1X UGCG

Column: 41467_2021_21549_MOESM4_ESM.xlsx-16_downregulated_genes-gene_name
Caption: Fig. 3a. We identified escapees by computing the proliferation probability based on expression of 5**1**  Supplementary Data 1
Genes (14): DPM3 IER3 PHLDA1 LMNA S100A13 SLC26A2 CDC42EP3 PDLIM4 TSC22D1 MARCKSL1 SOX10 MIA H1-0 WWTR1
